Gene lists read by software from the paper's tables and supplementary files (Rummagene). Names were converted to human gene symbols, whatever the organism studied; row order is not kept.

Genes (12): AMH, AR, CAPN10, CYP17A1, CYP19A1, CYP21A2, FSHR, FTO, INSR, PLOD1, SHBG, TNF
Column: ijms-21-07054.nxml--Gene_Type
Caption: secretion, genes with impacts on energy homeostasis and genes involved in chronic inflammation [4,5,20]. **Table 1**  Selection of the most important genes involved in PCOS etiologyCYP11aCYP17CYP19CYP21LHFSHRAMHINSRCAPN10IRS1, IRS2ARSHBGTNF-alphaFTO

Paper: PMC7582580
